Source: Rummagene, which extracts columns of genes from supplementary tables. Genes are given as human symbols even where the study used another organism, and not in the table's order.

Genes (18): MUC3A, MUC2, MUC21, MUC8, MUC13, MUC20, MUC3B, MUC4, MUC22, MUC6, MUC17, MUC15, MUC12, MUC1, MUC16, MUC7, MUC5AC, MUC5B
Column: mmr-33-01-13728.nxml-Table_I-A_Membrane-bound

Paper: PMC12587108
